Paper: PMC6789855
Gene lists read by software from the paper's tables and supplementary files (Rummagene). Names were converted to human gene symbols, whatever the organism studied; row order is not kept.

Column: vetsci-06-00074.nxml--Symbol
Caption: SAT of cows treated with olive oil or hydrogenated olive oil is shown in **Table 2**  Effect on the transcription of genes related to lipid metabolism in subcutaneous adipose tissue (SAT) of cows fed with no fat supplement (CON), 30 g/kg DM olive oil (OO), or 30 g/kg DM hydrogenated vegetable oil (HVO)Fatty acid transport and activationLPLVLDLRSLC27A6FABP3FABP4ACSL1De-novo synthesis and desaturationACACAFASNACSS2FADS2SCD1Triacylglycerol synthesis and lipid droplet formationLPIN1DGAT1DGAT2PLIN2Transcription regulationPPARGINSIG1SCAPSREBF1THRSP
Genes (16): PPARG, ACSS2, INSIG1, ACACA, FADS2, SCAP, FASN, SREBF1, LPIN1, LPL, VLDLR, SCD, SLC27A6, ACSL1, PLIN2, THRSP

Column: vetsci-06-00074.nxml--Gene
Genes (20): FABP3, ACACA, LPL, FASN, SCAP, ACSL1, THRSP, FABP4, PPARG, VLDLR, DGAT2, SLC27A6, LPIN1, DGAT1, SREBF1, INSIG1, FADS2, PLIN2, SCD, ACSS2
